Gene lists read by software from the paper's tables and supplementary files (Rummagene). Names were converted to human gene symbols, whatever the organism studied; row order is not kept.

Genes (932): ABCA6, ABCB8, ABCB9, ABCC10, ABCC4, ABCF2, ABHD8, ABI3BP, ABTB3, ACAP1, ACSM5, ACTN2, ADAM11, ADAM21, ADAMTS9, ADAMTSL1, ADCK1, ADCY3, ADD1, ADGRB3, ADGRD1, ADGRG6, ADSL, AGRP, AGXT, AGXT2, AHNAK, AKAIN1, AKAP13, AKR1B1, ALDH1B1, ALG2, ALG9, ALLC, ALPK2, AMACR, ANAPC5, ANK2, ANKFN1, ANKRD33, ANKRD35, ANKRD36C, ANKRD60, ANKS1A, ANKS1B, ANKZF1, ANP32A, ANXA9, AP1B1, AP2A1, AP5B1, APC, APOB, APOBR, ARB2A, ARF3, ARFGEF2, ARHGAP20, ARHGAP26, ARHGAP6, ARHGEF1, ARHGEF28, ARID5B, ARMCX4, ASAP1, ASB8, ASH1L, ASMTL, ASPH, ASTN1, ASXL2, ATAD5, ATG2A, ATM, ATP10A, ATP11C, ATP1A1, ATP2A1, ATP2A2, ATP2A3, ATP2B4, AUTS2, AXDND1, B3GNT7, BABAM1, BAHD1, BANF2, BCOR, BEST3, BICRAL, BIN3, BIRC3, BLM, BLTP1, BMP3, BOD1L1, BPIFB3, BRD10, BRME1, BTG1, BTNL9, BTRC, C10orf88, C13orf42, C1QL1, C1orf21, C2CD3, C2orf92, C3, C4orf51, C6orf141, CA3, CA6, CABP2, CACNA1B, CACNA1S, CALM2, CAMSAP1, CAND2, CAPN7, CAPRIN1, CARD11, CASR, CCDC175, CCDC39, CCDC8, CCDC80, CCDC85C, CCER1, CCND1, CCT6B, CD109, CD163L1, CD28, CD33, CD70, CDC42BPG, CDH23, CDH3, CDH5, CDH7, CDK4, CDKN2A, CDT1, CEBPG, CEBPZ, CECR2, CEMIP, CENPF, CEP152, CEP290, CEP83, CEP89, CERS3, CETN1, CFAP44, CFB, CGGBP1, CHD2, CHEK2, CHFR, CHGB, CHMP3, CHST12, CIC, CKB, CLCN2, CLCNKA, CLIP4, CLK1, CLK3, CMTM2, CNKSR3, CNTN5, COL1A1, COL3A1, COL4A1, COL4A3, COLEC10, COLEC12, COPG1, COQ3, COQ5, COX4I1, CP, CPA4, CPAMD8, CRACR2B, CRIM1, CROCC, CROCC2, CRYBG2, CRYGD, CSMD2, CSMD3, CTBS, CTNNB1, CTNND2, CUL4A, CUL7, CXCR4, CYFIP1, CYP1A1, CYP2A7, DAPK1, DCAF8, DCAF8L2, DCAKD, DCHS1, DDB1, DEF8, DGAT1, DGKG, DGKI, DGLUCY, DHRS1, DHX38, DICER1, DLC1, DLEC1, DLG5, DNAH1, DNAH12, DNAH3, DNAH5, DNAJC3, DNASE1L2, DNHD1, DNM1L, DOCK10, DOCK6, DOK3, DOP1A, DOT1L, DPF1, DSCAM, DSCAML1, DSG1, DSG4, DUOX2, DVL2, DYSF, E4F1, EBF3, ECEL1, ECM2, ECT2, EGFLAM, EIF5, EIF5A, EMC7, ENC1, ENDOD1, ENO4, ENTPD4, ENTPD6, EP400, EPHB6, EPRS1, EPS8L2, ERICH1, ERVW-1, ESPNL, ESYT2, ETS1, ETV6, EVPL, EYS, F10, FAM110B, FAM131A, FAM135B, FAM170A, FAM184B, FAM187A, FANCM, FASTKD1, FAT4, FBXO28, FER1L6, FETUB, FGA, FGD5, FGF6, FIBP, FKBP9, FLG, FNDC1, FNDC3B, FOCAD, FOXO1, FOXRED1, FREM3, FRMPD3, FRY, FSIP2, FTMT, GALNT18, GAP43, GAREM1, GARIN4, GCNA, GFPT1, GGA1, GGA3, GIMAP2, GIPC1, GJA1, GLI2, GNB4, GOLGA3, GOLGA8R, GOT1L1, GPATCH1, GPATCH2, GPER1, GPR107, GPR32, GPR50, GPR63, GRM6, GRWD1, GSE1, GSPT2, GTF2IRD2, GUCY1B1, GUK1, H1-2, H2AC6, HACL1, HAS2, HAX1, HBB, HBM, HCFC1R1, HCRTR1, HDAC10, HECTD1, HECTD3, HGH1, HIP1R, HIPK2, HK1, HLA-C, HLA-DMA, HLA-DQA1, HLA-DQA2, HLA-DQB1, HMCN2, HNRNPA2B1, HNRNPK, HOXC11, HSD17B2, HSPA9, IARS2, ICAM3, IFIH1, IFNA13, IFNAR1, IGFLR1, IGIP, IKBKB, IKBKE, IL13RA2, IL1RAP, IL21R, ILF3, INCENP, INO80B, IPO5, IQCF3, IRF5, IRX5, ISM2, IST1, ISX, ITIH3, ITIH4, ITK, JAK1, JAKMIP2, JMJD1C, KANK1, KANSL2, KAT6B, KATNA1, KAZN, KCNAB2, KCNJ13, KCNU1, KDM5A, KHDRBS3, KHSRP, KIAA0232, KIAA0408, KIAA1671, KIF20B, KIR3DS1, KLHL1, KLHL12, KLHL25, KLRC2, KMT2D, KRABD3, KRT24, KRT7, KRT74, KRT76, KRT77, KRTAP10-1, KRTAP10-2, KRTAP10-5, KRTAP5-9, LAMA4, LAMA5, LAMP3, LAPTM5, LARP4, LARP6, LCAT, LDB1, LDHA, LEMD3, LENG8, LGR6, LGSN, LIMD1, LMAN1, LMBR1, LOC101059915, LOXL1, LRFN5, LRIF1, LRIT1, LRP1, LRP2, LRRC32, LRRC7, LRRC8B, LRRC8C, LRTM3, LRTOMT, LTN1, LUC7L, MADCAM1, MAGI2, MAP3K14, MAP3K21, MAP3K9, MAPK8IP3, MAPRE3, MAST2, MATN4, MCC, MCM8, MDH2, MDN1, MED12L, MED13, MEF2B, MEI1, MEOX1, MEOX2, MEP1B, MEPCE, MFAP4, MFSD6L, MGAT4B, MGAT4C, MIA2, MICAL3, MICALL2, MIEF1, MINK1, MKI67, MKX, MMAA, MOV10L1, MRC2, MROH7, MRPL53, MST1, MTX3, MUC12, MUC17, MUC3A, MUC5AC, MUC5B, MUCL3, MYC, MYH14, MYH7, MYH9, MYO15B, MYO1C, MYO1E, MYO5A, MYO5B, MYO5C, MYO7B, MYOF, MYOM1, MYOM3, MYPN, NAALAD2, NALCN, NBEAL2, NBPF3, NCOA3, NCOR1, NCSTN, NDN, NEDD4L, NFKB2, NFKBIE, NHSL3, NID1, NIN, NLRC5, NLRP14, NLRP5, NOC3L, NOL8, NOTCH1, NOTCH2, NOVA1, NOX5, NPTX2, NR2E1, NRF1, NRXN3, NSD2, NSMAF, NUP188, NXPE2, NXPE3, NXPH2, ODF2L, OR10A2, OR10G4, OR10H4, OR10K1, OR13C5, OR13G1, OR2AT4, OR2L8, OR4C46, OR4K1, OR4L1, OR51I2, OR52B6, OR52J3, OR52N1, OR5H15, OR5L2, OR6K3, OR6M1, OR8H3, OSBP, OSCP1, OSGIN1, OTOF, OTOG, OTOL1, OTUD6A, P2RY4, P2RY8, P3H4, P4HA1, PAAF1, PABPC4L, PADI4, PAGE3, PAK1, PALLD, PAM, PANK2, PAPPA, PARD6G, PAX5, PCCA, PCDHA11, PCDHAC1, PCDHB11, PCDHB6, PCDHGA3, PCDHGB2, PCLO, PCM1, PCNX2, PDE6C, PDPR, PELI2, PENK, PF4V1, PFAS, PGAP6, PGM1, PHC3, PHKA2, PIGZ, PIK3C2B, PIK3C2G, PIK3R4, PISD, PITPNM1, PITX2, PJA1, PKD1L1, PKHD1, PKHD1L1, PKP4, PLA2G4D, PLAAT1, PLAGL2, PLCB3, PLCZ1, PLD2, PLEKHG5, PLOD2, PLS1, PLXNA1, PLXNC1, PNKP, PNLIP, POLR3E, POLRMT, POM121L12, POT1, POTEE, POU2F2, POU4F2, PPFIA2, PPM1D, PPM1E, PPP1R3F, PRAMEF1, PRAMEF10, PRDM9, PREX1, PRKACA, PRKCB, PRKD3, PRKDC, PRKX, PROB1, PROM1, PRPF18, PRPF38B, PRR12, PRR32, PRR4, PRX, PSD, PSG4, PSMD1, PSPH, PTPA, PTPRCAP, PTTG1IP, PUDP, QRICH2, R3HDML, RAB3IL1, RAC3, RAI1, RANBP6, RAPGEF2, RAPGEF5, RARS2, RASA2, RASGRF1, RB1, RB1CC1, RBM10, RBM15, RBMS1, RBMXL3, REG1A, RELN, REV3L, RGS3, RGS9, RHCG, RHOBTB1, RHPN2, RIBC2, RIMBP2, RNASET2, RNF213, ROBO1, ROCK2, RP1, RPAP1, RPP25L, RRN3, RSBN1, RYR2, S1PR1, SAMHD1, SAXO4, SCAF1, SCARA5, SCML4, SCRN2, SDK1, SEC14L3, SEC24C, SEC31B, SECISBP2, SELENBP1, SEMG2, SERPINA12, SETD3, SFI1, SFXN5, SH2B2, SH3BP4, SH3D19, SHARPIN, SHCBP1L, SHROOM3, SI, SIGIRR, SIRPB1, SIX4, SLC12A4, SLC12A8, SLC15A4, SLC17A6, SLC25A10, SLC25A29, SLC25A3, SLC27A4, SLC35A1, SLC35G4, SLC41A1, SLC4A8, SLC52A3, SLC5A7, SLC7A8, SLC8A2, SLCO6A1, SLFN5, SLIT1, SLITRK1, SLITRK5, SMARCA4, SMCO3, SMG6, SMOC2, SND1, SNRK, SNRNP40, SNX10, SNX18, SORL1, SPATA31E1, SPATS1, SPDL1, SPEM2, SPEN, SPI1, SPINK5, SPOCK3, SPSB3, SPTA1, SPTB, SPTBN5, SRBD1, SREBF1, SRRM1, SRSF6, SSTR5, STAB1, STK25, STK32C, STON1-GTF2A1L, SUN2, SYCP2, SYT4, SZT2, TACC2, TACR3, TAF6, TAMM41, TBC1D5, TBL1XR1, TBPL2, TCEA1, TCEA3, TCF12, TCF19, TEAD1, TENM4, TERT, TEX13C, TEX47, TFEB, THBS1, THBS3, THSD7B, TIGD3, TLR1, TLR10, TM2D1, TMBIM4, TMC7, TMED3, TMEM132C, TMEM17, TMEM175, TMEM67, TMTC3, TNP1, TNRC6B, TOB1, TONSL, TOP6BL, TOPORS, TP53, TP53TG5, TPH2, TRA2A, TRAM2, TRIM23, TRIM49C, TRIM64B, TRIOBP, TRIP11, TRIP6, TRPV5, TSC22D2, TSLIG3C, TSPAN10, TSR1, TTC31, TTC6, TTI2, TTLL5, TTN, TUBB8, TUBG2, TUBGCP6, TXNIP, U2AF2, UBAC1, UBAC2, UBE2D3, UBE2R2, UBE2V2, UBR5, UBTF, UGT1A5, UGT2A1, UGT2B4, ULK1, UNC13A, UNC13B, UNC45B, UNC80, URB1, USH2A, USP20, USP47, USP6, USPL1, UTP20, VCAN, VCPIP1, VIT, VPS13B, VPS18, VPS9D1, VWA3B, VWA5B2, VWDE, WDR27, WDR6, WDR62, WNT11, WWP2, XBP1, XIRP2, XPC, XRCC6, ZAN, ZBTB1, ZBTB10, ZBTB37, ZC3H14, ZC3HAV1L, ZDBF2, ZFHX3, ZFHX4, ZFP28, ZFP36L1, ZFR2, ZHX2, ZIC4, ZMYM3, ZNF132, ZNF205, ZNF219, ZNF280A, ZNF296, ZNF30, ZNF311, ZNF329, ZNF335, ZNF35, ZNF350, ZNF354C, ZNF423, ZNF454, ZNF467, ZNF492, ZNF534, ZNF592, ZNF608, ZNF613, ZNF615, ZNF646, ZNF678, ZNF701, ZNF75D, ZNF808, ZNF813, ZP4, ZSCAN29, ZSCAN9, ZSWIM8
Column: mmc2.xlsx-TableS3_Nonsilent_mutations-Unnamed_1

Genes (59): ACTB, AFF3, AK5, ALPL, ARHGAP15, ARHGAP24, ASPM, AURKB, AUTS2, BHLHA15, CAMK2D, CD79A, CDC20, CXCR4, DUSP1, EBI3, EEF1A1, FTH1, FTL, GAPDH, HBM, HIVEP3, HMGB2, HSP90AB1, IFIT3, IFITM3, IGLL1, JUND, LY9, MKI67, NEK2, NPTXR, OPCML, PKM, PNRC1, PRKCE, PSD3, PSRC1, RACK1, RCSD1, ROR1, RPS2, RPS23, RPS5, SLAIN1, SLC45A1, SLFNL1, SMAD1, SPINK2, TNIK, TRIM54, TSC22D3, TXNIP, TYMS, UBE2C, VIM, VPREB1, ZFP36L2, ZNF804A
Column: mmc4.xlsx-TableS5_Meta-Program-Unnamed_5

Genes (65): ACTB, ACTG1, AFF3, AKAP13, ARHGAP15, ARHGAP24, ARL4C, ASAP3, AURKB, BTG1, C2orf69, C2orf92, CD247, CD3E, CD79A, CD83, CDCA2, CENPF, CFAP73, COL24A1, DLGAP5, EBI3, FOXP1, GADD45B, GATA2, HHIP, HLX, HMGB2, HSP90AB1, IFITM1, JUN, JUNB, JUND, KIF23, KLF2, LGALS9C, MGAT5, NFKB1, NFKBID, NME1, NME2, OBSL1, PFN1, PIM3, PKM, PNRC1, PTPRJ, RANBP3L, ROR1, RPL32, RPLP0, RPLP1, RPS2, RPS23, RPS3A, RRM2, RUMY4, SLC4A1, SOX4, STON2, TMSB4X, TOP2A, TSC22D3, ZFP36, ZNF804A
Column: mmc4.xlsx-TableS5_Meta-Program-Unnamed_6

Genes (75): ACTB, AFF3, AGBL4, AKAP13, ANKRD11, ARHGAP15, ARL6IP1, AURKB, AUTS2, BCL2A1, BTG1, CBY3, CD52, CDC20, CENPF, CTSE, CXCR4, CXXC5, CYB561A3, DPYD, DUSP2, EBI3, EIF1, FABP5, FCHSD2, FOS, FOXP1, FSTL1, GFI1, H3-3B, HJURP, HOPX, HSP90AB1, HSPA5, HSPA8, IER2, IFIT1, IGFBP7, IGLL1, IMMP2L, JUN, JUNB, KIF20A, KIF23, LITAF, MEF2A, NME1, NME2, NR4A2, PADI4, PCLAF, PPIA, PRDM2, PSRC1, PTPRC, RALGPS2, RHOB, RPL10, RPL30, RPL37, RPS23, RPS4X, RPSA, SDHAF4, SH3RF3, SLC7A11, SMPDL3B, SUN3, SYDE2, TGFBR3, TSC22D3, TUBB, TXNIP, UBC, ZAN
Column: mmc4.xlsx-TableS5_Meta-Program-Unnamed_7

Genes (71): AFF3, ALDH4A1, ARHGAP15, ARHGAP24, ASPM, AUTS2, B2M, BIRC5, BMP1, CCL22, CD37, CD69, CD74, CD8B, CDCA8, CFL1, EBI3, EIF1, EMP3, EZR, F2R, FABP5, FAT3, FCMR, GAPDH, GNA15, GNPTAB, H3C8, H4C14, HERPUD1, HSP90AB1, JUN, JUNB, JUND, KIF20A, KMT2C, LSMEM1, MAST4, MX1, NME1, NUCLEOLIN, PLEK, PLK1, PLSCR4, PPP3CA, RAB3B, RACK1, ROR1, RPL18A, RPL32, RPLP1, RPS14, RPS27, RRM2, SLC16A10, SLC1A1, SPIB, ST6GAL1, TAGLN2, TANC1, TNFRSF4, TOP2A, TROAP, TSHZ2, TUBA1B, TUBB, TYMS, UBC, XCL1, ZFP36L2, ZNF804A
Column: mmc4.xlsx-TableS5_Meta-Program-Unnamed_8

Genes (76): AICDA, ARHGAP24, ARHGAP32, ARPP21, AUNIP, BANK1, BCL2A1, CAMK2D, CCNB1, CCNB2, CD52, CFL1, CXCR4, DENND2C, DUSP1, E2F8, EEF1A1, ENO1, FCHSD2, FCRL6, FOS, FTH1, GIMAP8, H2AC14, H4C13, HSPA8, IFI30, IFIT2, IL21, JUN, KIF14, KLF2, KLF6, KLHL14, LTB, MAML2, MARCKS, MAST4, MATN2, MIF, MSI2, NFKBID, NME1, NPY, NR4A3, OSBPL10, PDGFC, PFN1, PIMREG, PKM, PLPP7, PNRC1, POU3F3, PPIA, PRDX1, PRKCB, PRKCE, RPL10, RPL29, RPL30, RPS27, RPS27A, SLAMF1, SLC7A11, SPC25, STMN1, TK1, TMSB10, TRAF4, TTC22, TUBB, UBALD2, UBE2E2, VANGL1, ZEB1, ZFP36L2
Column: mmc4.xlsx-TableS5_Meta-Program-Unnamed_9

Genes (69): ACTB, ACY3, ADAMTS9, AKAP13, ANLN, ARHGAP24, ASPM, ATP6V0C, AUTS2, BANK1, BTG1, CCNA2, CCNB2, CD79B, CDKL2, CROCC, DLGAP5, EBF1, EEF1A1, ENO1, EXT2, FCGR3A, FCRL6, FOS, FOXP1, FTH1, FTL, GSTP1, H2AC13, H3-3A, H4C3, HASPIN, HRH2, HSPA8, INPP5A, ISG15, JUNB, MEF2A, MID2, MLLT11, MS4A1, NCKAP1, NFKB1, NME1, NOLC1, NPM1, NUCLEOLIN, OSBPL10, OSBPL1A, PKM, PNRC1, PVR, RALGPS2, RPL30, RPL5, RPLP0, RPS13, RPSA, SLC16A9, SLC35F3, SOX4, TNFRSF18, TPX2, TROAP, TSC22D3, UBALD2, VANGL1, ZFP36L1, ZNF804A
Column: mmc4.xlsx-TableS5_Meta-Program-Unnamed_10

Genes (68): ACTG1, AFF3, AKAP13, ARHGAP15, BANK1, BEX3, BTG1, CAMK1D, CAV1, CCIN, CCL22, CCNA2, CCNB2, CD3E, CTLA4, EBI3, EIF4A1, FABP5, FOXP1, FTL, GAB2, GFI1, H1-5, H3-3B, HMGB2, HSP90B1, IER2, IGL, IGLL1, INSIG1, JUNB, KCNN3, KLF3, LY9, MAP7, MAST4, MMP16, MTSS1, MYC, MYOCD, NFKB1, NPM1, NR4A2, OASL, PCDHGB5, PKM, PLEK, PTPRCAP, RAB13, RASD1, RPL19, RPL28, RPLP1, RPS18, RPS27, RPS27A, RPSA, SMCHD1, SOCS2, TGFBI, TOP2A, TRIM58, TUBA1A, TUBB, UBC, YPEL3, ZCCHC7, ZFP36L2
Column: mmc4.xlsx-TableS5_Meta-Program-Unnamed_11

Genes (65): ACSM3, AFF3, ANXA2, ARHGAP24, ARL4C, AURKB, CADM1, CAMK2D, CATSPERD, CCNB2, CD69, CDCA2, CENPF, CFL1, CHAC1, CXCR4, CYGB, DUSP1, ELMO1, FHL2, FOSB, FOXO1, FTH1, GNLY, GRB10, GSN, KLF10, LITAF, MAST4, MKI67, MSI2, MSR1, NFKB1, NME2, NOSTRIN, NSF, NUSAP1, PKM, PLK1, PLRG1, PRDX1, PTTG1, RAN, RBM38, RGCC, RPL10A, RPL13, RPL28, RPL29, RPS28, RPS3, RPS7, RUBCNL, SARAF, SGPP2, SIRPG, SKAP1, ST8SIA6, STAT1, STMN1, TAFA1, TCL1A, TLE5, WNT3, ZEB1
Column: mmc4.xlsx-TableS5_Meta-Program-Unnamed_12

Genes (75): ACTB, ACTG1, AFF3, ARHGAP15, ARID1B, ASB16, ATP6V0C, AUTS2, BACH2, BEND6, BTG1, CALR, CDK1, CDK14, CFL1, CKAP2L, CXCR4, DEPDC1, DLL3, EBF1, ECRG4, EIF4A1, ENO1, ESPL1, EZR, FCHSD2, FOS, FTH1, HIVEP3, IL32, IPCEF1, JUNB, KDM2B, KDM6B, KIF14, KLF2, MAST4, MGAT5, MYBL2, NKD1, NUF2, OPCML, PCNA, PFN1, PIF1, PLXNA4, PRDM2, PRKCE, PSME2, PTGDR, RAN, REEP6, REL, ROR1, RPL18A, RPL19, RPS12, RPS14, RPS21, RPS27, RPS4X, RPS5, RSAD2, S100A10, SAMHD1, SIPA1L1, SLC2A14, TGFB1, TMSB15A, TRAF4, TUBB, UBE2C, YWHAH, ZFP36, ZNF491
Column: mmc4.xlsx-TableS5_Meta-Program-Unnamed_13

Genes (76): ACTB, ACTG1, AFF3, AKAP13, ARL4C, ASF1B, ASPM, ATP9A, B2M, BANK1, BBC3, BCL2A1, BIRC5, BRAF, BTG1, CD83, CDK14, CKLF, CRIP1, CST3, CXCR4, DAPK1, DUSP1, E2F2, EBF1, EEF1A1, EEF1B2, EFHC2, EIF1, EPB41, FABP5, FAM43A, FOSB, GAB2, GSTP1, GZMH, HERC5, KCNQ5, KIF14, KIF23, KIR2DL4, MANSC1, MPPED2, NFIL3, NFKBIA, NME2, NOS1AP, PEX12, PFN1, PGLYRP2, PKM, PKMYT1, PLK1, PRDX1, RALGPS2, RASSF6, RIPOR2, RPL10, RPL30, RPL7A, RPLP1, RPS14, RPS3A, SKA3, SLC40A1, SNX3, SPIB, SSH2, TOP2A, TSC22D3, TUBA1A, TUBA8, UBE2U, VAV3, ZFP36L2, ZNF804A
Column: mmc4.xlsx-TableS5_Meta-Program-Unnamed_14

Genes (68): AKAP13, ANKRD44, ARID1B, AURKB, BATF, CD40LG, CDC20, CDCA3, CKAP2L, COLEC10, CXCR4, EIF1, F8A2, FEZ1, FOXO1, FTL, GPR158, GRN, H2BC3, H3C4, HINT1, IER2, IL21R, IRF7, JUN, KIF18B, KIFC1, KLF2, LAPTM5, LIPG, LITAF, MAP10, MS4A4E, NME1, NME2, NPM1, NSF, OSBPL10, PAQR9, PCLAF, PDGFA, PKM, PKMYT1, PRKCE, RIPOR2, RNF207, ROR1, RPL29, RPL6, RPL8, RPLP0, RPS21, SH3RF1, SMOC1, SPARC, TAGLN2, TCL1A, TLE5, TMSB4X, TOP2A, TPT1, TSC22D3, TUBA1A, TUBB2B, TUSC1, TXNRD3, UTRN, WDR7
Column: mmc4.xlsx-TableS5_Meta-Program-Unnamed_15

Genes (76): ACTB, ACTG1, ANKRD44, ARHGAP15, ARID1B, ARPC1B, BACH2, BANK1, BATF, BCL2A1, BTG1, C1orf53, CADPS, CCL22, CD109, CD79B, CD83, CDKN3, CENPF, CMPK2, DUSP1, EEF1AKMT4, EMP3, EVPL, EZR, GAB1, GATA3, GNAQ, GRB2, GYPB, H1-1, H4C3, HMGB1, IMMP2L, INPP5A, IRF4, ITPR2, KLF2, KREMEN1, LHFPL2, LMNTD1, MARCKSL1, MAST4, MKI67, MSI2, NFKBIE, NME2, NPM1, NTNG1, P2RY6, PFN1, PIMREG, PPIA, PRKCE, RPL10A, RPL21, RPL26, RPL35A, RPLP0, RPS27, RPS27A, RPS3, RRM2, S100A6, SLC9C1, TNRC6B, TSC22D3, TUBA1A, TUBA1B, TUBB4B, UBC, VWA7, YBX1, ZFP36L2, ZNF423, ZNF675
Column: mmc4.xlsx-TableS5_Meta-Program-Unnamed_16

Genes (70): ABCG2, AKAP13, ANKRD11, ANKRD33B, ARHGAP15, ARHGAP24, BANK1, CALR, CCNB1, CCND2, CD3G, CD40LG, CD83, CDCA5, CDK1, CXCR4, CYTL1, EGR1, ELOVL4, FCER1G, FCHSD2, FCMR, GALNT14, GRAMD1B, H2AC21, H2AZ1, H3C2, HNRNPAB, HSP90AB1, INPP5A, ITM2B, KIF18B, KMT2C, LAPTM5, MAP3K1, MDK, MED13L, NME2, PAX8, PIF1, PIMREG, PLS3, PLSCR1, PRDX1, PTMA, RANBP17, RBM38, RGL4, RPL13, RPL28, RPL30, RPL39, RPS27, RPS5, S100A6, SCHIP1, SCML1, SH3BGRL3, SNX9, SORCS1, SPTSSB, TEX14, TLE5, TMEM62, TPX2, UBALD2, ULBP1, UTRN, WNT1, YBX1
Column: mmc4.xlsx-TableS5_Meta-Program-Unnamed_17

Genes (73): ACTB, AKAP13, ARHGAP15, ARID1B, ATP1B1, BICDL1, BTG1, C1QBP, CCDC110, CCDC191, CD200, CDK1, CDKN3, CLSPN, COL10A1, DNMT3B, E2F8, EIF4A1, FAM43A, FOS, GLT1D1, HJURP, HNRNPAB, HSP90AB1, ICOS, INPP5A, JUND, KCNK17, LITAF, MCM5, MS4A1, MYL6, NEURL1B, NSF, NUSAP1, PAX9, PLAC8, PPP1R15A, PRDM2, PRKCB, RIPOR2, RMDN2, RPL15, RPL18A, RPL21, RPL35A, RPS12, RPS15A, RPS3, RPS3A, SEC61B, SETBP1, SOX4, SPIB, SPTB, SRM, SSH2, STAT4, SYNGR2, TAS2R19, TPI1, TPM2, TPX2, TRIP13, TUBB, TUBB2A, TUBB2B, UBC, VPREB1, XAF1, YBX1, YPEL3, ZBTB20
Column: mmc4.xlsx-TableS5_Meta-Program-Unnamed_18

Genes (75): ALDH5A1, ANKRD35, ARGLU1, ARHGAP15, ATP6V0C, ATP9A, AURKB, BAHCC1, BCL2A1, BHLHA15, BIRC5, BTG1, CALM1, CD38, CDCA3, CDT1, COBLL1, COLGALT2, CRHBP, CYTH1, DACH1, DBH, DEPDC1, DMTN, FABP5, FAM171B, FHIT, HEMGN, HIVEP3, HSPD1, INTS6, KIFC1, LAPTM5, LDHA, LYN, MED13L, MIF, MME, MX2, MYBL2, NFKBIE, NR4A1, NR4A2, OR4D1, OSBPL10, PDGFC, PLCL2, PRDM2, RAD51B, RBM38, RPL11, RPL32, RPL7A, RPLP1, RPS19, RPS23, RPS27, RPS28, RPS3, RPS4X, RRM2, S100A1, SLA2, SPMIP8, TLE5, TMSB10, TMSB4X, TRAF4, TUBB, TUBB4B, UBALD2, YBX1, ZBTB20, ZFAND3, ZNF331
Column: mmc4.xlsx-TableS5_Meta-Program-Unnamed_19

Genes (75): ACSM3, ANKRD11, ARHGAP15, ARID5B, ARRDC2, CCDC81, CCL22, CCNB2, CD82, CD83, CDCA8, CDH2, CFL1, COTL1, CST7, CXCR4, DEPDC1, FAU, FOXO1, FTL, GAB2, GPR141, GPR183, H2BC26, H3-3B, H3C2, HMGN2, HNRNPDL, HSP90B1, HSPA8, HYKK, JUND, KIF18B, KLRF1, KMT2C, LRMDA, MAST4, MKI67, MYADM, NFKB1, NPM1, NUCLEOLIN, P2RX5, PDE3B, PFN1, PLEKHD1, PLP2, PTP4A3, RPL15, RPL35A, RPS14, RPS24, RPS25, RPS4X, RPS7, RPS8, RPS9, RRM2, SAT1, SLC22A16, SMAD3, SSH2, STPG4, TCEA3, TCF4, TEX14, TMSB10, TRIM61, TRPM4, TSC22D3, TUBA1B, UBASH3B, VOPP1, YPEL3, ZFP36L1
Column: mmc4.xlsx-TableS5_Meta-Program-Unnamed_20

Genes (79): ACTB, ANKRD44, ARPC1B, AURKB, AUTS2, BCL2, BLK, BTBD9, BTG1, CDC42SE2, CDCA5, CFH, CHST11, CRIP2, DUSP1, EIF5A, ENO1, ETS2, FAM50B, FAU, FOSB, FUT8, GADD45B, GAL, GPRC5D, H1-4, H2BC17, H3C4, HNRNPA1, HSPD1, HSPE1, IL7R, KDM2B, KIF18B, KIF23, KIFC1, KLF2, KMT2C, LHPP, MGAT5, MIF, MLC1, MS4A1, MSI2, NKG7, NOP16, NUCLEOLIN, NUSAP1, ODAD4, PCDH9, PDGFA, PDZD9, PKM, POMC, PRKCB, QKI, RAB6B, RACK1, RAN, RBM38, RPL11, RPL26, RPL30, RPLP1, RPS13, RPS2, SOCS1, SPMAP2L, SPNS3, SQSTM1, ST7, TMEM125, TRIM22, TUBB, TUBB4B, UBE2S, YPEL5, ZNF804A, ZRANB1
Column: mmc4.xlsx-TableS5_Meta-Program-Unnamed_21

Genes (78): ACSM3, AHSP, ARB2A, AUTS2, BACH2, BCL2A1, BIRC5, CCL22, CD79B, CDK6, CDKN3, CENPK, CHL1, CRACD, CXCR4, CYB561A3, CYGB, EIF1, EIF5A, ETV6, FABP5, FAU, GPR158, GPR183, GZMA, H1-5, H2AC11, H2BC14, HJURP, HMGB2, ICAM1, IL7R, ISG20, KDM6A, LAMP5, LDHA, LILRA4, LTB, NFKB2, PKM, PLK1, PPP1R15A, PRKCE, PTPRJ, PTTG1, RFPL2, RGS1, RHOB, ROR1, RPL11, RPL12, RPL13, RPL15, RPL21, RPS15A, RPS3A, RPSA, S100A6, S1PR5, SELL, SEMA7A, SHD, SMIM3, SSH2, SSR4, STMN1, SYNGR2, TMSB10, TMSB4X, TNRC6B, TPT1, TRPC1, TUBA1A, UBC, WAC, XCL2, ZNF497, ZNF804A
Column: mmc4.xlsx-TableS5_Meta-Program-Unnamed_22

Genes (76): AKAP13, ANKRD11, APOC2, APRT, ARHGAP24, ARHGDIB, ASPM, ASS1, BACH2, BBS10, BEST3, BTG1, BTG2, CCL5, CCNA2, CDC42SE2, CENPA, CKAP2L, CLIC1, COL18A1, CSGALNACT1, DDX21, DLGAP1, DLGAP5, EIF1, EIF1B, ELMO1, FAM111B, GNAI1, GRN, H3C3, HMHB1, KIF17, KIFC1, KLF2, KLF6, LDHA, LDHB, LILRB4, LPP, LST1, MAF, MARCKSL1, MGAT5, MIF, MTSS1, MYH15, NCAPH, NSF, PFN1, PLEKHA4, PMEL, PPP3CA, PRDM2, PSD3, PTPRJ, RBM38, RGS2, RPL14, RPL3, RPS13, RPS18, RPS27, RPS27A, RPS28, RRM2, RTCB, SMIM5, SSR4, TANC1, TUBA1B, UBALD2, VPREB1, VPS54, ZEB1, ZFP36
Column: mmc4.xlsx-TableS5_Meta-Program-Unnamed_23

Genes (75): ACTB, ADAP1, ANKRD44, ARHGAP15, AURKB, BANK1, BCL2A1, CCND2, CCND3, CD28, CD3D, CD79A, CDCA8, CHST11, CKAP2L, CRIP1, CTSW, DLGAP5, DUSP1, DUSP2, E2F7, EIF4A1, EIF5A, ERG, FADS3, FAU, FUT7, GAPDH, HBD, HJURP, IRAG2, JARID2, KHDRBS2, KLRB1, KPNA2, LAMP5, LAPTM5, LDHB, MAL, MED13L, MND1, MSC, NFKBIE, NR4A2, PARP14, PHGDH, PIF1, PPFIBP2, PRKCE, PRPF19, PSD3, PTMA, RAD51B, RAN, RHEX, RHOA, RPL10, RPL10A, RPL12, RPL19, RPL39, RPS15A, RPS26, RPS3A, SLC19A1, STK17A, SYBU, TBC1D5, TFEC, THSD7A, TUBB, UBE2C, VOPP1, ZBTB20, ZFP36L1
Column: mmc4.xlsx-TableS5_Meta-Program-Unnamed_24

Genes (75): ACTG1, AFF3, ANKRD11, ANKRD44, ARB2A, BIK, CCNA2, CCT3, CDKN1A, CHD2, CORO1A, CTSW, DUSP1, DUSP2, EEF1A1, ELMO1, ESCO2, FAU, FCRL5, FTL, GAB2, GADD45B, GRN, GTSE1, GXYLT2, GZMA, GZMK, H1-5, H2AC14, HDAC9, HMGN2, HSPA8, IGFBP7, IRAG1, IRF4, KIF20A, KLRB1, LYN, MAN1A1, MCMDC2, MME, MYL4, MYL6, NCOA3, NEB, NME2, NUCLEOLIN, NUSAP1, OAS3, PIMREG, PKM, PRDX1, PRKCE, RAN, RELB, RFTN1, RHOB, RPL18A, RPL35A, RPS16, RPS25, RPS4Y1, RPS6, RPS8, SRSF5, SSH2, ST6GAL1, ST7, STRIP2, TLCD4, TNFRSF6B, TRAF4, TSPAN33, XIRP2, ZFAND3
Column: mmc4.xlsx-TableS5_Meta-Program-Unnamed_25

Genes (81): AK4, APOC2, ARHGAP24, ARHGEF39, ASGR2, ASRGL1, B2M, BANK1, BCL2, CABYR, CBLB, CCDC150, CCDC191, CD1C, CD79A, CDC20, CEP55, CKAP2L, CLU, CRIP1, CXCR4, DLGAP5, DNAH2, DNTT, DUSP1, EBF1, EBI3, ENO1, ESCO2, FEZ1, FOS, GABARAPL1, GAPDH, GIMAP4, GIMAP7, GNLY, GRN, H1-0, H4C3, HSBP1L1, INPP5D, IRF1, ITPR2, JUNB, LILRA4, LY9, MAP3K8, MBNL1, MCM7, MSI2, NDN, NFKBID, NPM1, NUCLEOLIN, PFN1, PPFIBP2, PRDM2, PSD3, PSRC1, PTPRC, RHOB, RPL13, RPL18A, RPL3, RPL32, RPS12, RPS23, RPS27, SAPCD2, SCN3A, SDC1, SIAH2, SPATA6, SPINK2, TAGLN2, THRB, TSC22D3, WAC, WDR62, ZBTB20, ZFAND3
Column: mmc4.xlsx-TableS5_Meta-Program-Unnamed_26

Genes (79): AKAP13, ANKRD44, APOBEC3B, ARB2A, ARID1B, ARPC2, CADPS2, CCND2, CD3D, CD83, CDH2, CDK14, CENPF, CHPT1, CNTLN, CRIP1, ENO1, FCRL1, FGFBP2, FOXM1, GADD45B, GNLY, GTSE1, H3-3A, H3-3B, HSPD1, IDI1, IL32, IL7R, KIF20A, KIF23, LARP4B, LY6E, MARCKS, MARCKSL1, MAST4, MED13L, MGAT5, MIF, MSR1, MZB1, NCAPG, NFATC1, NME2, NR4A3, PKM, PLEKHG1, PREX2, PRSS57, PXK, RAD51AP1, RIN1, RPL10, RPL11, RPL21, RPL24, RPL28, RPL29, RPL34, RPLP0, RPS21, RPS27, RPS8, S100A4, SARAF, SDF2L1, SGO2, SIK3, SKA3, SLC25A5, SMIM24, SOX6, TAS2R19, TCF4, TPM3, TSC22D3, VDR, ZNF608, ZSWIM5
Column: mmc4.xlsx-TableS5_Meta-Program-Unnamed_27

Genes (83): ACTB, ANKRD44, APOBEC3B, CALR, CCNI2, CD3E, CD79B, CDKAL1, CHST11, COPZ2, COX4I1, CYP2C18, CYSLTR2, DEK, DLGAP5, DTL, E2F8, EIF5A, ERG, FAM43A, FARS2, FBXL17, FCHSD2, FCMR, FEZ1, FKBP4, GNA13, GZMB, HERPUD1, HIVEP3, HJURP, HMGB2, HMMR, HSP90AB1, IFNGR2, JUNB, JUND, KIF23, KLRC2, MARCKSL1, MDFIC, MGAT5, MYLK4, NFIB, NFKBIA, NKG7, PAN3, PCLAF, PDIA6, PKMYT1, PLEK, PNRC1, POLR2A, PPFIBP2, PRKCB, PSME2, PVALEF, RALGPS2, RHOB, RPL18A, RPL19, RPS15A, RPS21, RPS28, RPS3, S100A4, SHB, SLC40A1, SMCHD1, SNX29, SPART, SPINK2, SQSTM1, SSR4, TBC1D5, TEX46, TIMP3, TPX2, TSHZ2, TUBA1B, TXNIP, UBC, ZHX2
Column: mmc4.xlsx-TableS5_Meta-Program-Unnamed_28

Genes (77): ACSM3, ACTB, ADAM28, ANLN, BCL10, BIRC5, BTF3, CCL5, CD63, CD7, CDKN2D, CENPA, CENPE, CFLAR, CITED2, CSTB, CXCR4, EEF1A1, FABP5, FBXO43, FCHSD2, FTL, GBP4, GPD1L, GRN, H2AC12, HDAC9, HMGB2, HNRNPDL, HSPA8, HSPD1, HSPE1, IFIT5, IGLL1, ITPR2, JAKMIP2, JCHAIN, KCTD3, MCM6, MICU3, MIDN, MSI2, MYCL, MYCN, NCOA3, NR4A2, OASL, PDE4D, PIF1, PIM1, PLK1, PPP1CA, PRDM2, PRKCB, RELB, RHAG, RICTOR, RPL10, RPL17, RPL18A, RPL19, RPL34, RPS27A, RPS8, SGCA, SLC2A3, SRM, TBL1X, TCF4, TNFRSF4, TNS3, TSHZ2, UHRF1, YWHAZ, ZFAND3, ZFP36, ZNF711
Column: mmc4.xlsx-TableS5_Meta-Program-Unnamed_29

Genes (73): ABTB3, ACTB, AP3B1, ARID1B, AURKA, BAHCC1, BCL2, CAMK2D, CCDC3, CCL3, CD24, CD37, CD3E, CD79A, CD83, CDKN3, CENPA, CENPV, CTNND1, DACH1, DOK5, EEF1B2, ENO1, FAM13A, FAM171A1, FGFBP2, FIRRM, FOXM1, GIMAP7, H3C2, H3C7, HMGA1, HMGB2, HSPA8, IGF2BP1, JMJD1C, KDM5A, KLF3, LSP1, MAN1A1, MAP1LC3B, MSR1, NCAPH, NDRG4, NR4A3, NUSAP1, ODC1, PDE3B, PFN1, PLXDC2, PPA1, PRKCB, PTPRC, RALGPS2, RELB, RPL11, RPL18A, RPL24, RPL30, RPL35A, RPL5, RPS13, RPS18, SAT1, SET, SIPA1L2, SMCHD1, SRM, TCL1A, TPX2, TUBA1B, ZFAND3, ZNF703
Column: mmc4.xlsx-TableS5_Meta-Program-Unnamed_30

Genes (73): ALOX5, ANKRD50, ARHGAP24, ARPC1B, AURKB, CALR, CCNB1, CDCA3, CFL1, CLEC18A, EIF1, GIMAP4, GTSE1, H3C8, HAPLN3, HDAC9, HNRNPAB, HOPX, HSP90AA1, HSP90B1, HSPA5, ID3, IFI44L, IGIP, KIF2C, LAPTM5, MARVELD1, MGAT5, MIF, NCOA2, NEDD4L, NGFR, NUSAP1, OAZ1, PA2G4, PCDH9, PLXDC1, PRDX1, PRSS2, RCSD1, RGS2, RHOBTB3, RPL10A, RPL11, RPL19, RPS21, RPS28, RPS3A, RPS5, SCG5, SCN9A, SH3BP1, SKAP1, SLC2A3, SMIM24, SNCA, SNX9, SPTA1, STMN1, TAPT1, TBC1D9, TIFAB, TMEM163, TMSB15A, TNFRSF18, TRAF4, TUBB, TYMS, UBALD2, UBE2C, USP15, ZFP36L2, ZNF608
Column: mmc4.xlsx-TableS5_Meta-Program-Unnamed_31

Genes (77): AFF3, ANLN, ARHGAP24, ARIH1, ARL4C, ATAD2, ATOSA, ATP5F1B, BIRC5, CA2, CCL22, CD74, CD79B, CD8A, CDK14, COG5, CORO1A, CTSW, EIF3F, EML4, FAM241A, FTH1, GAB2, H1-4, H2AC16, H3C3, HIVEP3, HNRNPAB, HSPA5, HYDIN, IL34, ILF2, INAVA, JPT1, JUND, KIF14, KIF18B, KLF6, MACROD1, MAPK8IP3, MLF1, NEK2, PCLAF, PFN1, PIM3, POLQ, PPIA, PSD3, RALGPS2, RASSF6, RGS16, RNF217, RPL11, RPL12, RPL29, RPL35A, RPL4, RPS25, RPS7, RPS8, RPS9, SAT1, SLAMF1, SPATS2L, SRM, STAG1, TLN2, TMSB4X, TNFRSF4, TUBB, TUSC1, VIM, WFS1, XBP1, ZBTB20, ZCCHC7, ZFP36L2
Column: mmc4.xlsx-TableS5_Meta-Program-Unnamed_32

Genes (78): AFF3, AGAP3, BCL2A1, BTG2, CCR3, CD55, CDK1, CENPU, CLEC11A, CMTM3, COL5A1, CRYBB1, DUSP1, DUSP5, DUT, EBF1, ECT2, EEF1B2, EEF2, EFNB2, FAU, FHIP1A, FKBP11, GALR3, GRN, GZMH, H2AC17, H2AZ1, H4C3, HBA1, HDAC9, HERPUD1, HIVEP3, HMMR, HSP90B1, IER5, JUNB, KANK1, KDM6A, LPCAT1, MGAT5, MSRB3, MTUS2, NEK2, NR4A2, NUCLEOLIN, OAS1, OSBPL10, PDE3B, PPP3CA, PTPRC, PTTG1, RAP1B, RASA4, RCSD1, RFLNB, ROR1, RPL32, RPLP0, RPS14, RPS15A, RPS27A, RPS3, SAT1, SEC61B, SELENOT, SIMC1, SLC38A1, SPC25, SPIB, TCF4, TESMIN, TMSB4X, TXNDC5, UBC, VIM, WNT10A, ZNF804A
Column: mmc4.xlsx-TableS5_Meta-Program-Unnamed_33

Genes (78): AKIRIN2, ARHGAP10, ARHGAP24, ARRB1, ATP9A, AUTS2, BIRC5, CALR, CCT2, CD37, CD55, CD79A, CDK1, CDKAL1, CENPE, CEP55, CERS6, COL19A1, CR1L, CST7, DAB2, EBF1, ETV6, FEZ1, FTH1, GPNMB, GSTP1, GTSE1, H1-3, H1-5, H3C7, HERC1, HMMR, HS3ST1, KANK1, KIT, LCP1, LDHA, LPCAT1, MCM3, MED13L, MSI2, MYC, NFKB1, NFKBIE, PDZD4, PKM, PRKCB, PTTG1, RAD51AP1, RPL18, RPL21, RPL35A, RPL37, RPL5, RPL7A, RPS16, RPS28, RPS8, SH2D1A, SIK3, SLC38A2, SMC4, SP100, SPIB, SSH2, ST6GAL1, TDRD12, TMC4, TNFRSF17, TNFRSF4, TNRC6B, TROAP, UBC, USP18, YBX1, YWHAZ, ZFP36L2
Column: mmc4.xlsx-TableS5_Meta-Program-Unnamed_34

Paper: PMC12490240
